Paper: PMC10122405 (part 1 of 3)
Source: Rummagene, which extracts columns of genes from supplementary tables. Genes are given as human symbols even where the study used another organism, and not in the table's order.

Column: 12943_2023_1773_MOESM3_ESM.xlsx-HCT8_hypoxia_vs_normoxia-GeneName
Caption: lines using qRT-PCR. Consistently, circINSIG1 was found to be upregulated in CRC cells (Figure **S3**)  Supplementary Material 3
Genes (1974): AAGAB, AARS1, AASS, ABCA3, ABCB9, ABCC3, ABCC4, ABCD3, ABHD12, ABHD17B, ABHD2, ABHD3, ABI2, ABL2, ACOT9, ACSF3, ACSL3, ACTR6, ACTR8, ACVR2A, ACYP2, ADAR, ADCY3, ADCY9, ADD3, ADGRE5, ADGRG6, ADIPOR2, ADK, ADNP, ADPGK, ADSL, AEBP2, AFAP1, AFDN, AFF1, AFF4, AFG3L2, AFTPH, AGAP1, AGGF1, AGL, AGO2, AGPAT5, AGTPBP1, AHCYL2, AHR, AIFM1, AIMP2, AKAP10, AKAP11, AKAP13, AKAP7, AKR1A1, AKR7A3, AKT2, ALAS1, ALDH18A1, ALG8, ALMS1, ALS2, AMBRA1, AMD1, ANK3, ANKHD1, ANKIB1, ANKLE2, ANKRA2, ANKRD11, ANKRD12, ANKRD13A, ANKRD13C, ANKRD17, ANKRD26, ANKRD27, ANKRD36C, ANKS1A, ANO10, ANP32E, AP2B1, AP3D1, AP3S2, AP4E1, AP4M1, AP4S1, APBB2, APLF, APLP2, APOOL, APPBP2, AQR, ARAP2, ARCN1, ARF3, ARF4, ARFGAP2, ARFGEF2, ARFIP1, ARGLU1, ARHGAP10, ARHGAP12, ARHGAP26, ARHGAP32, ARHGAP35, ARHGAP5, ARHGEF12, ARHGEF28, ARHGEF7, ARID1A, ARID1B, ARID2, ARIH1, ARIH2, ARL13B, ARL6IP1, ARL8B, ARMC8, ARMH3, ARPIN, ASAP1, ASCC1, ASCC3, ASH1L, ASH2L, ASPH, ASS1, ASXL1, ATAD2, ATAD2B, ATAD5, ATE1, ATF1, ATF7IP, ATF7IP2, ATG10, ATG2B, ATG4B, ATG4C, ATG7, ATL2, ATM, ATP13A3, ATP2A2, ATP2C1, ATP5F1C, ATP6V0A1, ATP6V1H, ATP7A, ATP8A1, ATP9B, ATPSCKMT, ATRIP, ATRN, ATXN1, ATXN10, ATXN2, ATXN7, AURKA, AURKB, AXIN1, AZIN1, B4GALT5, BABAM1, BACE2, BACH1, BANP, BARD1, BAZ1A, BAZ1B, BAZ2A, BBS9, BBX, BCAP31, BCAS3, BCLAF3, BICRAL, BIRC2, BIRC6, BLTP3A, BMAL2, BMP2K, BMPR2, BPTF, BRAF, BRAP, BRAT1, BRCA1, BRCA2, BRD10, BRF2, BRIP1, BRIX1, BRMS1L, BRPF3, BRWD1, BRWD3, BTAF1, BTBD10, BUB1B, BUD23, BZW2, C1orf116, C1orf50, C2CD3, C2CD5, C2orf42, C3orf52, C8orf76, CACUL1, CALU, CAMK1D, CAMLG, CAMSAP1, CAMSAP2, CANX, CAPN15, CAPNS1, CAPRIN1, CAPRIN2, CAPZA1, CARHSP1, CARM1, CARMIL1, CARNMT1, CASK, CASP2, CASP8AP2, CAST, CATSPER3, CBFA2T2, CBL, CBR4, CCAR1, CCAR2, CCDC134, CCDC138, CCDC14, CCDC146, CCDC18, CCDC47, CCDC66, CCDC7, CCDC9, CCDC91, CCNB1, CCNB3, CCNI, CCNY, CCSER2, CCT2, CCT3, CCT4, CD2AP, CDC123, CDC14B, CDC16, CDC23, CDC25A, CDC25C, CDC27, CDC40, CDC42BPA, CDC42BPB, CDC5L, CDCA2, CDCA7, CDH1, CDK11A, CDK13, CDK17, CDK5RAP1, CDK5RAP2, CDK8, CDKAL1, CDKL5, CDKN3, CDR2, CDYL, CDYL2, CEBPZOS, CELF1, CELSR1, CEMIP, CENPI, CEP112, CEP128, CEP162, CEP192, CEP290, CEP295, CEP350, CEP43, CEP57, CEP70, CEP76, CEP85, CEP95, CEPT1, CERS6, CERT1, CES2, CFAP44, CFAP74, CHAF1A, CHAF1B, CHD1, CHD2, CHD6, CHD7, CHD8, CHD9, CHEK2, CHIC1, CHPT1, CHRNA5, CHSY1, CIRBP, CKAP5, CLASP1, CLASP2, CLCC1, CLEC16A, CLHC1, CLIP1, CLIP2, CLN3, CLNS1A, CLPX, CNN2, CNOT1, CNOT10, CNOT2, CNOT6, CNST, CNTLN, COA1, COG2, COG4, COG5, COMMD10, COPA, COPB1, COPG1, COPS3, COQ8A, COQ8B, CORO1C, COX5A, CPAP, CPLANE1, CPNE1, CPSF2, CPSF3, CPSF6, CPT1A, CRACR2A, CRBN, CREB3L2, CREBBP, CRIM1, CRKL, CRLF3, CROT, CRPPA, CRTAP, CRY2, CSDE1, CSE1L, CSNK1G1, CSNK1G3, CSPP1, CTBP1, CTBP2, CTCF, CTDSPL2, CTNNA1, CTNNB1, CTPS1, CUL2, CUL3, CUL5, CUX1, CWF19L2, CXXC5, D2HGDH, DAGLB, DAP3, DARS1, DBP, DCAF1, DCAF17, DCAF5, DCAF6, DCAF7, DCBLD1, DCLRE1C, DCP2, DCTN2, DCUN1D4, DDAH1, DDB1, DDHD2, DDX17, DDX21, DDX46, DDX50, DDX55, DDX6, DDX60, DEK, DENND1A, DENND1B, DENND4C, DENND6A, DEPDC4, DEPDC5, DET1, DFFA, DGCR8, DGKE, DHPS, DHTKD1, DHX15, DHX33, DHX34, DHX9, DIAPH1, DIAPH3, DIDO1, DIP2B, DIP2C, DIS3L2, DISC1, DKC1, DLG1, DLGAP5, DMC1, DMXL1, DNA2, DNAAF5, DNAH10, DNAH14, DNAI4, DNAJB12, DNAJC1, DNAJC11, DNAJC16, DNAJC2, DNAJC3, DNAJC5, DNAJC6, DNMT3B, DNTTIP2, DOCK1, DOCK5, DOCK8, DOP1B, DOT1L, DPH7, DPP3, DPP8, DPY19L4, DPYSL2, DRAM1, DSCC1, DST, DTL, DTNB, DTNBP1, DTWD2, DYM, DYNC1H1, DYNC1LI2, DYNC2I1, DYRK1A, ECE1, ECI2, ECPAS, ECT2, EDC3, EEF1AKMT1, EEFSEC, EFCAB11, EFR3A, EGLN1, EGLN3, EHD2, EHMT1, EIF2A, EIF2AK1, EIF2D, EIF3A, EIF3B, EIF3D, EIF3H, EIF3J, EIF3M, EIF4ENIF1, EIF4G3, EIF5, ELF1, ELF2, ELK4, ELMOD3, ELP3, EMC2, EMSY, ENC1, ENO1, ENOPH1, EP300, EP400, EPB41, EPB41L2, EPB41L5, EPCAM, EPG5, EPHB4, EPM2A, EPRS1, EPS15, ERBB2, ERBIN, ERC1, ERCC4, ERCC6L2, ERGIC2, ERI3, ERMP1, ERP44, ESCO1, ESPL1, ESRP1, ESYT2, ETFA, ETNK1, EVI5, EXOC4, EXOC6, EXOC6B, EXOG, EXOSC1, EXOSC10, EXOSC9, EXT2, EZH1, EZH2, FAF1, FAM114A2, FAM117B, FAM120A, FAM135A, FAM13B, FAM168B, FAM169A, FAM193A, FAM193B, FAM20B, FAM216A, FAM53B, FANCA, FANCC, FANCI, FANCL, FARP2, FARSA, FASTKD1, FAT1, FBRS, FBXL13, FBXL4, FBXO11, FBXO7, FBXW11, FBXW4, FBXW7, FCHO2, FCSK, FDFT1, FER, FGD4, FGD6, FGFR1OP2, FGFR2, FGGY, FHIP1A, FHIT, FIG4, FIP1L1, FIRRM, FKBP8, FLCN, FLVCR1, FNBP4, FNDC3A, FNDC3B, FNIP1, FNTA, FOCAD, FOSL1, FOXJ3, FOXK2, FOXM1, FOXN2, FRYL, FTO, FUBP3, FUNDC1, FUT8, FXR1, FZD3, G3BP1, GABPB1, GALK2, GALNT18, GANAB, GAPVD1, GART, GATAD2A, GCLC, GCLM, GCN1, GDA, GDAP2, GDI2, GFM1, GFOD2, GFPT1, GGA3, GGCX, GIGYF2, GINM1, GINS1, GK5, GLCE, GLE1, GLG1, GLRX3, GLS, GMIP, GMPS, GNAI2, GNAQ, GNB1, GNL2, GOLGA5, GOLM2, GOLPH3, GON4L, GOSR1, GPAT4, GPATCH2L, GPBP1, GPBP1L1, GPR75-ASB3, GPSM2, GRB10, GRHL2, GRHPR, GRK3, GRTP1, GSE1, GSK3B, GSPT1, GSR, GTF2E1, GTF2F2, GTF2I, GTF3C2, GTF3C3, GUSB, HACD3, HACE1, HADHB, HAGH, HAT1, HEATR5A, HECTD1, HECTD4, HERC1, HERC4, HEXB, HIBADH, HIF1A, HINFP, HIPK2, HIPK3, HLTF, HMBOX1, HMGCL, HMGCS1, HNRNPC, HNRNPLL, HNRNPM, HOMER1, HOOK3, HP1BP3, HPCAL1, HPRT1, HPS4, HPS5, HROB, HSDL2, HSPA4, HSPA9, HSPBAP1, HSPG2, HTT, HUWE1, HYCC2, IARS1, ICE1, ICE2, ICMT, IDE, IFI30, IFNAR1, IFNLR1, IFT88, IGF2R, IKBKB, IL17RB, ILF3, ILKAP, ILRUN, IMMP1L, INCENP, ING4, ING5, INO80, INPP5A, INSIG1, INTS10, INTS2, INTS6L, INTU, INVS, IP6K2, IPO11, IPO5, IPO7, IPO9, IQCK, IQGAP1, IQSEC1, ITCH, ITFG1, ITFG2, ITGB5, ITPKC, ITPR2, ITSN1, JMJD1C, KANSL1L, KAT6A, KATNA1, KATNAL1, KATNAL2, KCMF1, KCNQ1, KDM1A, KDM1B, KDM2A, KDM3B, KDM4B, KDM4C, KDM8, KEAP1, KHDC4, KHDRBS1, KIAA0319L, KIAA0586, KIAA1217, KIAA1958, KIDINS220, KIF11, KIF18A, KIF1B, KIF20B, KIF23, KIF2A, KIF2C, KIF5B, KIN, KITLG, KLC1, KLHDC10, KLHDC4, KLHL20, KLHL24, KLHL5, KLHL8, KMT2A, KMT2C, KMT2E, KMT5B, KNTC1, KPNA1, KPNA3, KPNA5, KPNB1, KRABD5, KREMEN1, KRIT1, KSR2, KTN1, L2HGDH, LAMA5, LAMB1, LARGE1, LARP1B, LARP4B, LATS2, LCLAT1, LCOR, LCORL, LDAH, LDLR, LDLRAD3, LEMD2, LEPROTL1, LETMD1, LGALS8, LHFPL2, LIG3, LIN54, LMBR1, LMBR1L, LMF1, LMNB1, LMTK2, LNPEP, LNPK, LONP2, LPIN1, LRBA, LRCH1, LRCH3, LRIG2, LRPPRC, LRRC8A, LRRK1, LRWD1, LTBP1, LTBP4, LUC7L, LUC7L2, LYN, LYPLAL1, LZIC, MACC1, MAD1L1, MAEA, MALT1, MAML3, MAN1A2, MAN2A1, MANBA, MAP2K1, MAP2K4, MAP3K1, MAP3K11, MAP3K15, MAP3K4, MAP3K5, MAP3K9, MAP4, MAP4K3, MAP4K5, MAP7, MAP7D1, MAPK1, MAPK12, MAPK3, MAPK8, MAPK9, MAPKAP1, MARCHF6, MARCHF7, MARK3, MARK4, MASTL, MAT2A, MATR3, MBIP, MBOAT2, MBP, MBTD1, MCM10, MCM4, MCM6, MCM8, MCMBP, MCTP2, MCUB, MDM2, MDN1, ME1, MED13, MED13L, MED24, MED4, MED6, MEGF8, MELK, MESD, MET, METTL25, METTL3, METTL8, MFN1, MFN2, MFSD8, MGA, MGAT5, MGST2, MIA2, MIA3, MIB1, MICALL1, MICU1, MID1, MID2, MIER1, MIER2, MIGA1, MIMS1, MINDY3, MINDY4, MIOS, MIPEP, MIPOL1, MIS18BP1, MITD1, MKLN1, MLH3, MLLT1, MLLT10, MLLT3, MLXIPL, MLYCD, MMS19, MMS22L, MNAT1, MND1, MOCOS, MORC3, MPHOSPH8, MPHOSPH9, MPND, MRE11, MROH1, MRPL14, MRPL2, MRPL22, MRPL30, MRPL39, MRPS28, MRPS35, MRS2, MSH2, MSH3, MTA3, MTCL1, MTDH, MTF2, MTG1, MTHFD1, MTHFD1L, MTIF2, MTMR1, MTMR9, MTNAP1, MTO1, MTOR, MTR, MTREX, MTRF1, MTUS1, MTX2, MVP, MYBL2, MYCBP2, MYH10, MYH14, MYO1D, MYO5B, MYO5C, MYO6, MYO9A, MYO9B, MYOF, N4BP1, N4BP2L2, NAA15, NAA25, NAA35, NAB1, NADK2, NAE1, NAF1, NARS2, NBAS, NBEAL1, NCAPD2, NCAPG, NCAPG2, NCBP1, NCOA1, NCOA2, NCOA3, NCOR1, NCOR2, NDC1, NDC80, NDFIP2, NDRG3, NDUFA10, NDUFAF1, NDUFB2, NEDD4, NEIL3, NEK1, NEK11, NEK4, NEK6, NEK7, NEK9, NEMP1, NF1, NF2, NFAT5, NFATC3, NFE2L2, NFIA, NFIX, NFX1, NFYB, NHLRC2, NIPA2, NIPBL, NIPSNAP2, NKIRAS1, NLRC5, NMD3, NMRK1, NMT2, NNT, NOL10, NOL12, NOM1, NOP58, NOTCH3, NPAT, NPEPPS, NPHP3, NPHP4, NPLOC4, NPRL3, NQO1, NR1D2, NR1H3, NR2C2, NRF1, NRIP1, NSD1, NSD2, NSMAF, NSMCE4A, NSUN2, NT5C2, NUCLEOLIN, NUDCD3, NUFIP2, NUP107, NUP133, NUP153, NUP155, NUP160, NUP188, NUP205, NUP214, NUP54, NUP88, NUP98, NUSAP1, OAT, OBI1, OGA, OGDH, OGFOD3, OGG1, OMA1, OPHN1, OPTN, ORC2, ORC4, ORC5, OSBPL10, OSBPL2, OTUD4, OXCT1, OXNAD1, OXSR1, P4HA1, P4HB, PACSIN2, PAFAH1B2, PAG1, PAIP2, PAK1, PAK1IP1, PAK2, PALB2, PALLD, PALM2AKAP2, PALS1, PAN3, PANK2, PAPOLA, PAPOLG, PAPSS1, PARD3, PARD3B, PARK7, PARM1, PARP12, PATJ, PATL1, PBRM1, PCCA, PCM1, PCMTD1, PCNT, PCNX1, PCNX2, PDCD11, PDCD4, PDE8A, PDHX, PDIA4, PDIA6, PDK1, PDK3, PDLIM5, PDS5A, PDS5B, PDXK, PEAK1, PER2, PEX1, PEX13, PEX6, PFKFB4, PFKP, PGAP1, PGS1, PHC3, PHF20, PHF21A, PHF7, PHIP, PHKB, PI4K2A, PI4K2B, PI4KB, PIAS1, PIAS2, PICALM, PIGL, PIK3C2A, PIK3C3, PIK3CA, PIK3CB, PIK3R3, PIKFYVE, PIP5K1A, PIP5K1C, PITPNA, PITPNB, PITRM1, PKD2, PKN1, PKP4, PLCE1, PLEKHA5, PLEKHM2, PLEKHM3, PLOD2, PLPBP, PLPP1, PLS1, PMS1, PNN, POC5, PODXL2, POFUT3, POGZ, POLA1, POLB, POLD1, POLDIP3, POLE2, POLI, POLQ, POLR1B, POLR2A, POMT1, PPA2, PPARA, PPARG, PPFIA1, PPFIBP2, PPHLN1, PPIG, PPL, PPM1A, PPM1B, PPM1D, PPP1CB, PPP1R13B, PPP1R21, PPP2CA, PPP2R2D, PPP2R3A, PPP2R5A, PPP3CC, PPP4R1, PPP4R3A, PPP6C, PPP6R1, PPP6R2, PPP6R3, PPWD1, PRCP, PRDM2, PRDM5, PRELID2, PRIM1, PRIMPOL, PRKAG2, PRKAR1B, PRKCA, PRKCE, PRKD3, PRKDC, PRMT5, PROSER2, PRPF40A, PRPSAP2, PRR14L, PRR5-ARHGAP8, PRRC2B, PRRC2C, PRRG1, PRTFDC1, PRUNE1, PSEN1, PSMA7, PSMB1, PSMD1, PSMD5, PSMD9, PSME3, PSME3IP1, PSME4, PTBP2, PTBP3, PTGR1, PTK2, PTK7, PTP4A2, PTPN12, PTPN13, PTPN4, PTPN9, PTPRA, PTTG1IP, PUM1, PUM2, PUM3, PUS7, PWWP2A, QDPR, QKI, QSER1, QSOX2, R3HDM1, R3HDM2, RAB11FIP1, RAB18, RAB21, RAB2A, RAB3GAP1, RAB3IP, RAB5A, RAB6A, RAB7A, RABEP1, RABGAP1, RACGAP1, RACK1, RAD18, RAD23B, RAD54B, RAD54L2, RALA, RALBP1, RALY, RANBP17, RANBP2, RANBP9, RANGAP1, RAPGEF1, RAPGEF5, RAPGEFL1, RAPH1, RARS1, RASA2, RASAL1, RAVER2, RB1CC1, RBBP8, RBCK1, RBL1, RBM19, RBM26, RBM27, RBM33, RBM39, RBM41, RBM5, RBM6, RC3H1, RCAN3, RCL1, RCOR1, RDH11, RECQL4, RELB, RELCH, RELL1, REPS1, RER1, RERE, REV3L, RFC1, RFC4, RFC5, RFWD3, RGL3, RGS12, RGS3, RHBDD1, RHEB, RHOBTB3, RHOF, RIC1, RIC8B, RICTOR, RINT1, RIPK1, RLF, RMC1, RMDN3, RMND1, RNASEH2B, RNF10, RNF111, RNF121, RNF13, RNF141, RNF149, RNF168, RNF170, RNF19B, RNF216, RNF34, RNF38, RNF43, RNGTT, ROCK1, RPA1, RPAP2, RPN2, RPRD1A, RPRD1B, RPRD2, RPS15A, RPS5, RPS6KA3, RPS6KA5, RPS6KC1, RREB1, RSBN1L, RSF1, RSL1D1, RSRC1, RTF1, RTN4, RTTN, RUFY2, RUSC2, RUVBL1, RYK, SAAL1, SACS, SAFB, SAMD4A, SAMD8, SANBR, SAR1A, SARNP, SATB2, SAV1, SBF2, SBNO1, SCAF11, SCAF8, SCAMP1, SCAP, SCAPER, SCFD1, SCLT1, SCMH1, SCML2, SCYL2, SDF4, SDHAF2, SEC11A, SEC22A, SEC24A, SEC24B, SEC31A, SEC62, SEC63, SEL1L3, SELENOI, SEMA4B, SENP2, SENP5, SENP6, SEPSECS, SEPTIN10, SEPTIN9, SERGEF, SERINC5, SERPINB1, SERPINE2, SETD2, SETD3, SETD5, SETDB2-PHF11, SETX, SF3B3, SFMBT1, SFSWAP, SFT2D2, SGMS1, SGTB, SH2B1, SH2B2, SH3D19, SH3KBP1, SH3RF1, SH3YL1, SHKBP1, SHOC2, SHROOM2, SHROOM3, SIAE, SIK3, SIN3A, SIN3B, SIPA1L1, SIRT1, SIRT5, SKA3, SKIL, SLAIN2, SLC12A2, SLC12A9, SLC16A5, SLC1A4, SLC22A23, SLC25A13, SLC25A16, SLC25A24, SLC25A32, SLC29A2, SLC30A5, SLC30A6, SLC30A7, SLC30A9, SLC33A1, SLC35A3, SLC35D2, SLC35F2, SLC35F5, SLC36A1, SLC37A3, SLC38A1, SLC38A10, SLC38A7, SLC38A9, SLC39A8, SLC3A2, SLC41A2, SLC43A1, SLC45A4, SLC4A7, SLC60A2, SLC6A6, SLC7A2, SLC7A6, SLC9A1, SLC9A2, SLC9D1, SLF1, SLF2, SLK, SLMAP, SLTM, SMAD2, SMAD4, SMAD5, SMARCA4, SMARCA5, SMARCC1, SMC1A, SMG1, SMG5, SMG9, SMIM7, SMURF2, SMYD3, SMYD4, SND1, SNRK, SNRNP40, SNTB2, SNX11, SNX13, SNX14, SNX25, SNX29, SNX9, SOS1, SOS2, SP100, SP140L, SP3, SPAG9, SPAST, SPATA13, SPATA6, SPATS2, SPECC1, SPEN, SPG11, SPG21, SPICE1, SPIDR, SPPL3, SPTAN1, SRBD1, SRCAP, SRFBP1, SRP72, SRPK1, SRRM2, SRSF4, SS18, SSH1, SSH2, SSX2IP, ST3GAL3, ST7L, STAG1, STAG2, STARD10, STARD7, STAU2, STIL, STK3, STK35, STK39, STOX1, STRBP, STT3B, STX2, STX6, STYX, SUCO, SUGP1, SUMF1, SUN1, SUPT16H, SUPT20H, SUPT3H, SUPT5H, SUSD1, SUZ12, SWAP70, SWT1, SYCP2L, SYMPK, SYNE2, SYNJ2, TACC1, TAF12, TAF2, TAF4B, TAF6L, TANC1, TANGO6, TANK, TAOK1, TARS1, TARS2, TASOR, TASOR2, TASP1, TBC1D1, TBC1D12, TBC1D14, TBC1D19, TBC1D23, TBC1D30, TBC1D31, TBC1D32, TBC1D4, TBC1D5, TBCD, TBCEL, TBCK, TBK1, TBL1XR1, TBPL1, TCAIM, TCERG1, TCF25, TCF7L2, TCFL5, TDRD3, TENT2, TEP1, TERF2, TET1, TET2, TEX10, TEX2, TFB2M, TFDP2, TFPI, TGFB1, TGFBR2, TGS1, THADA, THAP4, THOC5, THSD1, TIAL1, TIAM1, TIMELESS, TIMMDC1, TIPARP, TIPIN, TM9SF3, TMCC1, TMEM106B, TMEM109, TMEM116, TMEM120B, TMEM138, TMEM165, TMEM181, TMEM209, TMEM245, TMEM38A, TMEM38B, TMEM39B, TMEM41B, TMEM67, TMEM87A, TMEM91, TMLHE, TMOD3, TMPRSS4, TMTC2, TMTC3, TMTC4, TNFAIP8L2-SCNM1, TNFRSF11A, TNFRSF1A, TNFRSF21, TNPO1, TNPO3, TNRC18, TNRC6A, TNRC6B, TNRC6C, TNS4, TOLLIP, TOP1, TOP2A, TOP3A, TOPBP1, TP53BP1, TPP2, TPST1, TPST2, TPX2, TRA2A, TRA2B, TRABD2A, TRAPPC8, TRAPPC9, TRERF1, TRIM2, TRIM33, TRIM37, TRIM44, TRIO, TRIP12, TRIT1, TRMT2B, TRNT1, TRPC1, TRPM2, TRPM4, TRPM7, TRRAP, TRUB1, TSC2, TSEN2, TSLIG1, TSN, TSNARE1, TSPAN14, TSPAN15, TTBK2, TTC1, TTC13, TTC39B, TTC39C, TUBD1, TUBGCP2, TUBGCP3, TUBGCP4, TULP4, TUT4, TUT7, TXLNA, TXNL4B, TXNRD1, TXNRD3, UBA1, UBA2, UBAC2, UBAP2, UBAP2L, UBE2D2, UBE2E2, UBE2G1, UBE2J2, UBE2K, UBE2Q2, UBE2R2, UBE2V2, UBE3A, UBE3C, UBE3D, UBE4B, UBQLN1, UBR1, UBR2, UBR3, UBR4, UBR5, UBXN2A, UBXN7, UCHL3, UGGT1, UGGT2, UGP2, UHRF2, UIMC1, ULK4, UMPS, UNC13B, UNC13D, UNK, UNKL, UPF2, UQCC1, UQCRC2, URI1, USO1, USP1, USP10, USP13, USP14, USP18, USP25, USP3, USP31, USP33, USP34, USP37, USP45, USP48, USP54, USP7, USP8, USPL1, UTP18, UTRN, UXS1, VAMP3, VAPA, VAPB, VASP, VAV2, VDAC3, VIL1, VIRMA, VKORC1, VMP1, VPS13A, VPS13C, VPS13D, VPS35, VPS36, VPS37A, VPS50, VPS53, VPS8, VRK1, VRK2, VWA8, WAC, WASHC3, WDFY1, WDFY3, WDHD1, WDPCP, WDR11, WDR12, WDR20, WDR33, WDR37, WDR41, WDR43, WDR44, WDR7, WDR76, WDR91, WIPI1, WIPI2, WNK1, WRN, WSB1, WWC1, WWC3, XKR9, XKRX, XPNPEP3, XPO1, XPO5, XPO6, XPR1, XRCC5, XRN2, XRRA1, XXYLT1, YAF2, YAP1, YARS1, YEATS2, YES1, YIPF6, YME1L1, YTHDC2, YTHDF1, YTHDF3, YY1AP1, ZBED4, ZBTB11, ZBTB20, ZBTB35, ZBTB40, ZBTB44, ZBTB46, ZBTB8A, ZC3H11A, ZC3H13, ZC3H14, ZC3H18, ZC3H7A, ZC3H7B, ZC3HC1, ZCCHC17, ZCCHC2, ZCCHC4, ZCCHC7, ZDHHC20, ZDHHC21, ZDHHC3, ZDHHC4, ZDHHC5, ZDHHC7, ZFAND1, ZFAND4, ZFAND6, ZFAT, ZFC3H1, ZFHX3, ZFR, ZFX, ZFYVE9, ZGRF1, ZHX3, ZKSCAN1, ZMPSTE24, ZMYM1, ZMYM2, ZMYM4, ZMYM5, ZMYND11, ZNF121, ZNF124, ZNF148, ZNF169, ZNF207, ZNF236, ZNF277, ZNF280D, ZNF292, ZNF398, ZNF483, ZNF512, ZNF514, ZNF516, ZNF518A, ZNF544, ZNF562, ZNF564, ZNF577, ZNF585B, ZNF586, ZNF607, ZNF608, ZNF609, ZNF638, ZNF644, ZNF652, ZNF680, ZNF710, ZNF77, ZNF782, ZNF800, ZNF81, ZNF823, ZNF91, ZNFX1, ZP3, ZRANB1, ZSWIM6, ZUP1, ZWILCH, ZYG11B, ZZEF1, ZZZ3
